Paper: PMC3926828
Gene lists read by software from the paper's tables and supplementary files (Rummagene). Names were converted to human gene symbols, whatever the organism studied; row order is not kept.

Column: oncotarget-04-2302-s003.doc-0-KIF4A
Caption: These assays were performed with HUVECs using standard protocols (see **supplemental methods**)
Genes (5): KIF15, HNRNPH1, KIF11, KIF23, KIF20A

Column: oncotarget-04-2302.pdf-0-Table_1_Va
Genes (47): CENPE, SKA3, PDGFB, IFNGR1, SOX17, AKAP12, CDH13, BUB1, KIF11, SERPINH1, MYO1C, RASGRP3, PODXL, LMBR1, MYCT1, LMO2, FLI1, SOX18, MKI67, KIAA1671, DOCK9, SEC24C, DPY19L1, LIFR, PSMD1, NRP1, NUSAP1, PECAM1, SEC14L1, PDE4B, CDH5, ELK3, LAMA4, KDR, CLDN5, CD34, TEK, ZNF521, USP1, PRCP, CENPL, KIF20A, TIE1, RRM1, ECSCR, AP5M1, TM4SF18

Column: oncotarget-04-2302.pdf-2-CLIC2
Genes (5): RBBP4, AMD1, GOT2, PRPF8, NUP93

Column: oncotarget-04-2302-s001.pdf-4-Unnamed_0
Caption: Eg5 protein could be abolished by simultaneous application of the neutralizing anti-VEGF antibody Avastin (**Fig. S1**)
Genes (28): KIF4A, KIF20A, KIF13B, KIF17, KIF23, KIF27, KIF1A, KIF18A, KIF13A, KIFC2, KIF3C, KIF3B, KIF15, KIF21A, KIF22, KIF12, KIFC3, KIF1B, KIF9, KIF24, KIF5C, KIF3A, KIFC1, KIF1C, KIF21B, KIF2C, KIF5B, KIF11

Column: oncotarget-04-2302-s002.xls-Supp_table_1-Unnamed_1
Caption: significantly increased expression (more than 2-fold in at least two out of three comparisons; **Table S1**)
Genes (146): ALDH9A1, IFNGR1, PDGFB, GINS1, RELN, TEK, CDH5, RANBP2, CDT1, AKAP12, CKAP2, NUP93, SOX18, LAMA4, COL6A2, APOA1, RRM2, CAMP, FLT1, MSH6, CENPI, ITGA1, LDB2, AMD1, FBLN2, LSG1, SOCS2, NID2, PARP1, SLC16A2, HPCAL1, GAK, CCNA2, DPY19L1, NPTX2, SNRNP200, LTBP1, SMC2, KDM6A, CEP112, CD34, HBA1, HIPK2, CTR9, ITIH5, NRP1, TIPE1, NFIB, DUS3L, WFDC1, MKI67, TMEM131, KDR, ISLR, RAPGEF3, MEOX2, TNFRSF1B, NCKAP1, HNRNPH1, CENPF, SLC31A1, CLDN5, PROX1, UPF1, PODXL, SGK1, OGN, ZNF521, ERG, SEC14L1, RTN1, CAP2, DCHS1, KPNA2, NDC80, SRGAP1, RHAG, TLL1, NUF2, FABP5, HMGB1, ABCG2, DOCK9, KIF15, CENPE, HBA2, TLNRD1, SLC4A1, GJA5, LMBR1, CDC45, SOX17, LYN, HELLS, PRCP, CENPL, PECAM1, CCNB2, TPX2, LGALS1, CTBP2, TFF2, CENPC, PRPF8, MCM2, SGCE, MCM6, RGS2, MCM5, LMO2, BIRC6, GOT2, ID1, GNAI2, LONP1, PSMD1, DUSP26, CDC20, LIFR, COL5A1, TM4SF18, DNASE1L3, MFAP5, RAD51, KLHL3, NCAPG, RASGRP3, COL3A1, MYO1C, TOP2A, SEC24C, ARHGEF9, COL6A3, CDCA3, SERPINH1, TIE1, EXOC3L1, RBBP4, COL4A2, BMP2K, E2F1, COMT, ACER3, STIL, AMBRA1, MYCT1
